Paper: PMC12215906
Gene lists read by software from the paper's tables and supplementary files (Rummagene). Names were converted to human gene symbols, whatever the organism studied; row order is not kept.

Column: 41598_2025_9673_MOESM1_ESM.xlsx-CMJ-Unnamed_9; 41598_2025_9673_MOESM1_ESM.xlsx-IMTP-Unnamed_7; 41598_2025_9673_MOESM1_ESM.xlsx-2000m_Rowing-Unnamed_6; 41598_2025_9673_MOESM1_ESM.xlsx-Erector_spinae-Unnamed_8; 41598_2025_9673_MOESM1_ESM.xlsx-Biceps_femoris-Unnamed_8; and 2 more
Genes (9): RPS13, RPS15, RPS16, RPS17, RPS18, RPS19, RPS20, RPS21, RPS23
